Paper: PMC10801004
Source: Rummagene, which extracts columns of genes from supplementary tables. Genes are given as human symbols even where the study used another organism, and not in the table's order.

Column: Table_2.xlsx-Ind_Fc_MHC_data-Ind
Genes (17): RPS17, RPS28, RPS24, RPS23, RPS27, RPS13, RPS15, RPS29, RPS18, FAU, RPS21, RPS26, RPS20, RPS19, RPS25, HTR1E, RPS16

Column: DataSheet_1.pdf-0-Ind
Genes (11): RPS13, RPS17, RPS25, RPS23, RPS21, RPS26, RPS24, RPS16, RPS18, RPS19, RPS20
